Paper: PMC3444927
Source: Rummagene, which extracts columns of genes from supplementary tables. Genes are given as human symbols even where the study used another organism, and not in the table's order.

Column: 1471-2164-13-356.nxml--Gene
Caption: of RIF results in a broad range of circumstances can be found in Table **3**  Causal genes correctly highlighted by RIF across a range of species and biological circumstancesMSTNAlpha-SynucleinCDK8P107DLK1INSM1OXTRCARM1
Genes (6): CARM1 CDK8 DLK1 INSM1 MSTN OXTR
